Source: Rummagene, which extracts columns of genes from supplementary tables. Genes are given as human symbols even where the study used another organism, and not in the table's order.

Genes (169): ABL1, AKT1, AKT2, AKT3, ARPC2, ATF1, ATF2, ATM, AURKB, BCL2, BCR, BLVRA, BRCA1, CAV1, CCNA2, CDC25A, CDK1, CDK2, CDK9, CEBPA, CEBPB, CFTR, CHUK, CISD2, CREB1, CREBBP, CSF1R, CSNK1A1, CSNK1E, CSNK2A1, CSNK2A2, CTDSP1, CTNNB1, CXCR1, CXCR2, DDR2, DEPTOR, DYRK1A, DYRK2, E2F1, EEF1A2, EGF, EGFR, EIF2AK3, EIF4E, ELAVL1, ELOC, EP300, ERBB2, ERBB3, ERBB4, ESR1, FBXW7, FGFR2, FOS, FOXO1, GSK3A, GSK3B, GTF3A, HDAC1, HDAC3, HIF1A, HIF1AN, HIPK2, HSP90AA1, HSP90AB1, HSPB1, IGF1R, IKBKB, IL1B, INS, IRF3, IRS1, JAG2, JUN, KAT2B, KRT1, LRRK2, LSP1, LYN, MAP1LC3B, MAP2K1, MAPK1, MAPK10, MAPK14, MAPK15, MAPK3, MAPK8, MAPK9, MAPKAPK2, MAPT, MDM2, MPZ, MSN, MYB, MYC, NCOR2, NFE2L2, NFKB1, NOS3, NOTCH4, NR3C1, NR4A1, NR4A3, NTRK3, PAK1, PAK2, PAK4, PARP1, PHLPP1, PIM2, PLK1, POLH, PPARA, PPARG, PPP2CA, PPP2CB, PRKAA1, PRKACA, PRKCA, PRKCB, PRKCD, PRKD1, PRKDC, PRKN, PTK7, PTPN1, PTPN6, PXN, RACK1, RAF1, RB1, RELA, RET, RPL10, RPL21, RPS6KA1, RPS6KA2, RPS6KA3, RPS6KA4, RPS6KA5, RPTOR, RUNX2, SAFB, SGK1, SLC11A1, SMAD2, SMAD3, SNAI1, SP1, SRC, STAT3, STAT5A, TBK1, TERT, TFEB, TNF, TP53, TRIM28, TRRAP, TSC2, TWIST1, TXN, TYR, VDR, VEGFA, VRK1, XPO5, YY1
Column: 41467_2022_29998_MOESM6_ESM.xlsx-Supplementary_Table_2b_-_TF-_ta-Gene_name
Caption: feedback loops (Fig. 2a). In these loops, TFs (Fig. 2a, listed in Supplementary Data **2A**)  Supplementary Data 2

Genes (264): AHR, ALX3, AR, ARID3A, ARID3B, ARID5A, ARNT, ARNT2, ATF6, ATOH7, BACH1, BACH2, BARX1, BHLHE23, BSX, CDX2, CEBPA, CEBPD, CEBPG, CREB3, CREB3L1, CREB3L4, CRX, CTCF, CTCFL, DDIT3, DLX3, DLX6, DMBX1, DMRTA2, E2F6, EBF1, EGR2, EN2, ESR1, ESR2, FOSL2, FOXA1, FOXA2, FOXA3, FOXB1, FOXC1, FOXC2, FOXD1, FOXD2, FOXD3, FOXE1, FOXF1, FOXF2, FOXG1, FOXH1, FOXJ3, FOXK1, FOXK2, FOXL1, FOXL2, FOXN3, FOXO4, FOXO6, FOXP1, FOXP2, FOXP3, FOXQ1, GATA4, GLIS2, GLIS3, GRHL1, GRHL2, GSX1, HAND1, HAND2, HES7, HEY1, HIF1A, HMBOX1, HMX3, HNF4A, HOXA13, HOXA4, HOXA6, HOXA7, HOXB13, HOXB4, HOXB6, HOXB8, HOXC10, HOXC11, HOXC13, HOXC4, HOXC8, HOXC9, HOXD10, HOXD11, HOXD13, HOXD4, HOXD8, HOXD9, IRF1, IRF5, IRF6, IRF9, ISL1, ISX, JDP2, JUN, JUNB, KLF6, LBX1, LHX3, LHX4, LHX8, LHX9, LIN54, LMX1B, LOC102724023, MAFG, MAFK, MAX, MEF2A, MEF2C, MEF2D, MEIS1, MEIS2, MLXIP, MNT, MSANTD3, MSX1, MYB, MYBL2, MYC, MYCN, MYOD1, MZF1, NEUROD1, NEUROD2, NEUROG2, NFAT5, NFE2L1, NFIA, NFIC, NFYA, NFYC, NKX2-2, NKX2-3, NKX2-5, NKX6-1, NKX6-2, NR1H2, NR1H4, NR1I3, NR2F1, NR2F2, NR2F6, NR3C1, NR3C2, NRL, OLIG2, OLIG3, ONECUT1, ONECUT2, OTX1, OVOL1, PBX1, PBX2, PBX3, PDHX, PHOX2B, PKNOX2, POU1F1, POU2F1, POU2F2, POU2F3, POU3F1, POU3F2, POU3F3, POU4F1, POU4F2, POU4F3, POU5F1, POU5F1B, PPARA, PPARD, PPARG, PRDM1, PTF1A, RARB, RARG, RELB, REST, RFX1, RFX3, RFX4, RHOXF1, RREB1, RUNX1, RXRB, RXRG, SCRT1, SHOX, SHOX2, SMAD4, SNAI2, SOHLH2, SOX1, SOX10, SOX11, SOX13, SOX14, SOX15, SOX17, SOX18, SOX2, SOX21, SOX3, SOX4, SOX6, SOX8, SOX9, SPI1, SPIC, SPZ1, TAL1, TBP, TBX3, TCF7L2, TEAD1, TEAD2, TEAD4, TEF, TFDP1, TFEB, TFEC, TGIF2LX, TLX1, TWIST1, UNCX, VAX1, VAX2, VENTX, VSX1, VSX2, XBP1, YY1, ZBTB32, ZBTB33, ZBTB7A, ZBTB7C, ZFP57, ZIC1, ZIC2, ZIC4, ZIC5, ZNF136, ZNF140, ZNF143, ZNF24, ZNF282, ZNF341, ZNF410, ZNF652, ZNF682, ZNF684, ZNF740, ZNF75D
Column: 41467_2022_29998_MOESM5_ESM.xlsx-Supplementary_table_1B-Regulator_gene_name
Caption: These SNPs were annotated to occur within 20 TFBSs and 4 individual miRNA-TSs (Table **1**)  Supplementary Data 1

Genes (62): ABCC10, ACAP3, AGER, ANKRD65, ARPC2, ATAD3C, B3GALT6, C4A, CCDC82, CCDC88B, CCNY, CEBPB, CISD2, CTDSP1, CXCR1, CXCR2, DNMT3B, EDEM2, FCGR2A, FKBPL, GLYAT, GPR18, GTF3A, HDAC7, HLA-DPA1, HLA-DPB1, HLA-DQA1, HLA-DQA2, HLA-DQB1, HLA-DQB2, HLA-DRA, HLA-DRB1, HLA-DRB5, HSPA1B, INTS11, LSP1, MMP24, MRPL20, MRPS18A, MRPS31, NFKB1, NOTCH4, POLH, PRKCB, PTPN1, PUSL1, RAPGEF3, RNF114, RPL21, RPS6KA4, SLC11A1, SLC35B2, SLC39A11, SNAI1, TMEM151B, TNNI2, TRPT1, TSPAN32, UBAC2, UBFD1, VEGFA, XPO5
Column: 41467_2022_29998_MOESM5_ESM.xlsx-Supplementary_table_1B-Target_gene_name
Caption: These SNPs were annotated to occur within 20 TFBSs and 4 individual miRNA-TSs (Table **1**)  Supplementary Data 1

Genes (33): AGER, ARPC2, C4A, CCDC82, CCNY, CEBPB, CISD2, CTDSP1, CXCR1, CXCR2, DNMT3B, FCGR2A, GTF3A, HDAC7, HLA-DPA1, HLA-DQA2, HLA-DQB1, HLA-DQB2, HSPA1B, LSP1, NFKB1, NOTCH4, POLH, PRKCB, PTPN1, RAPGEF3, RPL21, RPS6KA4, SLC11A1, SNAI1, TNNI2, VEGFA, XPO5
Column: 41467_2022_Article_29998.nxml--Target_gene_name
Caption: These SNPs were annotated to occur within 20 TFBSs and 4 individual miRNA-TSs (Table **1**)  Affected SNPs in the UC-associated signalling network, their target genes and interactionsaLSP1TNNI2RAPGEF3HDAC7ARPC2CXCR1CXCR2SLC11A1CTDSP1CCNYNFKB1CISD2RPL21GTF3AFCGR2AHLA-DQA2HLA-DQB1HLA-DQB2C4AHSPA1BHLA-DPA1AGERNOTCH4CCDC82RPS6KA4DNMT3BPRKCBSNAI1CEBPBPTPN1VEGFAXPO5POLH

Genes (44): AGER, ARPC2, C4A, CCDC82, CCNY, CEBPB, CISD2, CTDSP1, CXCR1, CXCR2, DNMT3B, FCGR2A, FKBPL, GTF3A, HDAC7, HLA-DPA1, HLA-DPB1, HLA-DQA1, HLA-DQA2, HLA-DQB1, HLA-DQB2, HLA-DRA, HLA-DRB5, HSPA1B, INTS11, LSP1, MMP24, MRPL20, MRPS18A, MRPS31, NFKB1, NOTCH4, POLH, PRKCB, PTPN1, RAPGEF3, RPL21, RPS6KA4, SLC11A1, SNAI1, TNNI2, TSPAN32, VEGFA, XPO5
Column: 41467_2022_29998_MOESM8_ESM.xlsx-Sheet1-Gene_name
Caption: We used two additional network resources (Reactome53 and STRING5**4**)  Supplementary Data 4

Paper: PMC9051123
